Source: Rummagene, which extracts columns of genes from supplementary tables. Genes are given as human symbols even where the study used another organism, and not in the table's order.

Genes (416): LCP1, EPB41, PIP4K2A, RNH1, S100A8, ARCN1, ERAP1, HP, ST13, MMP8, BSG, PTPRJ, DIAPH1, PRDX6, CCT6A, SERPINC1, SERPINB1, VASP, F5, PLEC, PFN1, EIF4A1, ACSL1, AP1G1, GP1BB, PRDX1, UBB, AGT, NSF, HK3, CCS, PEPD, HSPA1A, CPT1A, ITGA2, UQCRC2, GPI, MSN, SLC25A3, TXNRD1, FLII, P4HB, TPI1, ANPEP, LRBA, TLN1, LAMP1, HSP90AB1, FGA, GBE1, PDIA3, NPEPPS, LMAN2, SPTBN1, ESAM, DPP3, PSMC3, TBXAS1, ORM1, ENO2, AKR1A1, PPP2CA, PRTN3, VDAC2, HSD17B4, ADH5, AMBP, THBS1, PSMA6, LTF, CS, HSPA5, ACO2, TCP1, ACO1, GSTP1, CCT3, HSPA8, HSP90B1, ALDH9A1, ITGB2, HBB, PGK1, ALDH1A1, UNC13D, GANAB, VIM, PNP, HAGH, GPD2, EMILIN1, VWF, PSMA1, DHX9, ZYX, ATIC, ENO1, UBA1, MDH2, DDOST, SERPINF2, GOT2, GDI1, FN1, CFH, TGFB1, PSMD1, SERPINA3, FAH, APEH, ARG1, VDAC3, ANXA4, CAP1, PDIA4, UROD, LCN2, C4B, EPB42, PTPN6, CA1, GOT1, IQGAP1, H4C1, PSMD7, ATP1A1, PSMD12, MPST, SELENBP1, A2M, ACTN1, PECAM1, CCT4, AP1B1, BPI, SDHA, PYGL, PYGB, CAPN1, CCT8, HSPD1, PRPS1, STIP1, ATP6V1A, USP5, GMPR, EPX, DDX39A, ACTC1, ACTN4, ARPC1B, HRG, CNDP2, PADI4, GDI2, PAFAH1B1, PLG, AP2A1, CANX, VCP, IDH2, G6PD, MVP, CA2, PGM1, PLEK, GSR, MGLL, F2, LIMS1, ACTR3, FASN, FH, STOM, TF, ANXA6, ATP8A1, MLEC, TXNL1, ALDH16A1, SERPINB6, SERPING1, TKT, GNAQ, SLC2A3, PRDX2, WARS1, CLTC, PSMA4, EML2, DLD, HBD, C3, AP1M1, SELP, GUSB, SND1, GC, VTN, TALDO1, ANXA11, H2AC11, ANXA5, CCT5, APCS, APOA1, DARS1, CTSD, GP1BA, GLUD1, TARS1, IPO7, CALR, TPM4, DNM1L, FLNA, ELANE, ACTR2, FERMT3, FBLN1, APOB, HPX, DDB1, RAP1B, STXBP2, MAOB, LTA4H, SQOR, BLVRB, FLOT1, VPS35, MNDA, CAT, CPPED1, SERPINB9, VAT1, DLST, CYBA, CYBB, ITIH2, ITGA6, AHCY, EEF1A1, GRHPR, ANXA7, NNT, PSMD2, ACAT2, COPS5, PAICS, CAPZA2, KPNB1, NSFL1C, TUBA1A, ATP2A3, NAP1L1, CAPZB, MDH1, ADD3, CORO1A, YWHAE, AZGP1, HLA-A, NCF1, ITIH4, TUBB1, PPP1R7, ANK1, GPS1, ARRB1, MYLK, APMAP, MMP9, CLIC1, PPP2R1A, M6PR, SERPIND1, OLA1, LDHB, TPP2, PSMD13, HSP90AA1, RPN2, GLOD4, ARPC2, ALDOA, ACTB, FGG, ANXA2, OTUB1, AIFM1, AZU1, ANO6, FLOT2, SLC4A1, PROS1, PRKCSH, SPTA1, MMRN1, SPTAN1, MYL12A, PARK7, COPS6, HPSE, SLC25A6, XPNPEP1, PTPRC, TKFC, SPTB, PSMD6, ITGA2B, A1BG, IQGAP2, HBA1, TUBB4B, CLU, RPN1, PDCD6IP, LDHA, CAPZA1, HARS1, CD9, VCL, NAPRT, BPGM, AHSG, PA2G4, F13A1, ITGB1, IDH1, MTHFD1, GNB1, ATP2A2, CTSG, PREP, EIF2S3, ITGAM, PTPA, PPP1CA, PKM, GSTO1, ESYT1, HK1, C5, FGB, SRC, SORD, ENDOD1, RP2, RTN4, ESD, SACM1L, ATP5F1B, ADAM10, COPA, MYH9, C4BPA, CCT7, CEACAM8, ITIH1, MPO, MAPK14, EEF1G, TXNDC5, NAGK, ALOX12, COPS4, CP, ILK, TPP1, ALDOC, ANXA1, CD47, F11R, VDAC1, CYB5R3, BLMH, CAPG, GP5, SERPINA1, MAPK1, CCT2, CPNE3, GSS, ME2, ACADVL, HADHA, GSN, GNAI2, YWHAZ, EFEMP1, PSME1, CAVIN2, ALAD, ACLY, HSPA4, WDR1, USP14, UGGT1, ANXA3, ADD1, ITGB3, TGM2, GAPDH, CORO1C, UBE2O, PGM2, PGD, PTGS1, PFKL, ERP44, SLC2A1, PDIA6, EEF2, NDUFS1, KNG1
Column: Table_2.xlsx-Suppl_Table_S2-Gene
Caption: (r2018a, MathWorks, Natick, MA, USA). The SVM algorithm analyzes and learns from the dataset (**Supplementary Table 2**)  List of proteins commonly present in all samples  Click here for additional data file

Genes (2333): ERP44, HIBADH, TGM3, CACNB3, EIF2A, ACTG1, DNM2, HACL2, SIGLEC9, VPS26C, SEMA4D, ACBD3, METAP2, GRB2, PHB2, RPS6KA3, C1S, FPR1, ALDOC, ISOC1, UBA6, RANBP1, CHMP2A, SRRM1, MYH9, WDR1, RFX7, HCK, S100A8, LRRC25, SRSF7, CAMP, ADD3, ATP2A2, CCT5, PDHB, HARS1, PRCP, XIRP2, SERINC3, YES1, HBD, MCEMP1, RAB4A, PGK2, HSPA6, YBX3, PNPO, ACSS1, UFD1, SUSD1, PTPN7, PSMD5, PHB1, CSTB, ATP5F1B, MMP8, ACTR1B, EMILIN1, POR, PECAM1, CD44, ALDOA, WIPI2, HOOK3, AKR1B1, GNB4, IPO7, BLVRB, POSTN, GALNT1, TMEM179B, CANX, GUCY1B1, TXNDC5, DENR, ARCN1, GNAI3, TMED5, PIK3CG, SCFD1, CP, FLII, FTL, PSMD10, GAPVD1, SSB, VWF, SERPINB3, CORO7, SULT1A3, FBP1, MAGT1, OIT3, MS4A3, COPA, COPS7B, UBB, RNASET2, CFHR1, LAIR1, PTPA, NIT1, DNM1, CEACAM8, MAN2A1, TMBIM1, HEBP2, PKM, TAOK3, CSNK2A1, ADD1, ADRM1, VPS33A, LRRC32, MBP, GYG1, FCN3, HMGB1, SERPINF2, CYB5R3, ANXA11, SEC24C, GK, TCN1, APOB, ALDH9A1, TKFC, PTPN1, C8G, VAPA, HLA-DRB1, MOSPD2, CD63, OGDH, AKR1C3, TARS1, CTSZ, PDE4DIP, DDX39B, MGLL, CHMP6, RPL6, DEFA4, CRYL1, ANO6, BCAM, CD68, HNRNPC, TSPAN2, PPIA, DTD1, PPP2R1A, EBP, ALDH5A1, TPT1, MAP3K5, PLAC8, CLC, TFAM, EPB41L3, CSE1L, NCF1, GNB2, LMNA, CRK, PRKCB, CD69, SHMT2, EML3, DCPH1, C1R, MCAM, CLPTM1, EHD4, NIPSNAP2, ITGB5, DOK3, MACF1, RAD23B, CHMP1B, ACADS, PPIB, NUDT5, EIF4A1, XPO1, PRDX4, HNRNPAB, RRAGA, SERPINA3, GPX3, FN1, PROC, LILRB2, MDH1, DLD, TPI1, AP1G1, CPSF4L, FTH1, RUVBL2, SLC27A4, HTATIP2, ARHGEF7, DHX35, TUBB6, NUMA1, NIBAN1, DARS1, STRAP, ABHD11, PTPRA, HDHD3, KNG1, H3C15, PDIA5, ARHGAP1, TAGLN2, GTPBP1, ESAM, LY75, HACD4, PSMD6, CPS1, CLEC5A, PLBD1, SLC75A1, ITGB1, PLAA, STON2, IMPA1, CD84, RAB1A, VDAC1, CD40, PANX1, TPM3, LTB4R, SNRNP200, RTN1, CNP, PTTG1IP, DHX9, EIF4A3, SAA2, RHOA, VTN, HMBS, FAM114A2, ANXA3, MMRN1, PCYOX1, MYO1F, IMPDH1, PFKM, ROCK1, SERPINC1, LXN, GP5, SLC40A1, ARHGDIA, MAPRE2, TRIM28, ATP6V0A2, RPL7, MYOF, ETFB, TAGLN, APOE, NAT14, XPO7, FES, NT5C2, TRIM21, RAB2A, GLRX3, PTPRK, CAPG, NPLOC4, ABCB7, AK3, WNK1, OLR1, TCIRG1, SYNGR2, ACO1, SEC22B, DOCK11, SYTL4, ACADVL, SERPINA10, BCS1L, PSMD8, HDHD2, PCMT1, ATP5F1D, PSME2, GLO1, NPL, HADHA, PLSCR1, CASS4, QSOX1, ITIH2, ARHGAP6, DNM1L, ACAT2, KEL, IQGAP1, EMC3, TMX3, ECE1, PFN1, SYPL1, HGD, ABHD14B, TXNRD1, FGR, C1QBP, MOB4, COL4A2, ITGB3, TMCO1, ITIH3, ACTR10, NUCLEOLIN, FOLR3, SLFN14, LMAN2, TRIAP1, TIMP1, HSPD1, TUBAL3, SERPINH1, PPP1R21, CARHSP1, FASN, CFHR5, LEPROTL1, SGTA, CEP41, DHRS7, LGALS3, MTSS1, TAP2, NCKAP1, SPTLC2, NSF, GIT1, ITGA2, CRLF3, CHID1, PPP1R7, DENND3, PTPRJ, RTN4, GNB1, HPR, RGS10, BASP1, USP7, SPN, PSMB4, CHI3L1, MAOB, HNRNPM, STX4, SDHB, CPN2, GNPDA2, GART, STOM, ARG1, UROS, SERPINB10, PARVB, UBAC1, MRPL3, MNS1, ADPGK, HPX, WDR77, BRCC3, MAT2A, NID2, FCN1, VPS4A, KCTD12, PPP2CB, NANS, AARS1, CAPN2, NRDC, NDUFS1, NAP1L4, COPS4, VDAC3, MT-ATP6, ARPC2, PPP2R2A, CD151, PTK2, EIF4G2, CAPZA1, FUCA1, INPP5A, SPTLC1, RPL5, CLIP1, SERPINA6, UBE2Z, PLP2, NIT2, C5AR1, CD14, OXCT1, STING1, HNRNPR, SNTB1, PABPN1, STXBP3, PSAP, STOML2, LCP2, PPA1, PSMA5, TUBA4A, LIMS1, ATE1, GLB1, RENBP, PPP1CA, RARS1, SLC15A4, SERPINB6, DNAJB2, HIBCH, EIF3A, BTK, CPN1, FGA, APEH, VIM, C2CD2L, COPB2, H4C1, U2AF2, FHOD1, STRN4, TMEM50A, LBP, ABCF1, DCTN1, MYO1G, EIF3C, NRBP1, SERPINE1, CHUK, ANP32E, TUBB2B, EIF5, H1-5, PLXNB2, MYL4, BPI, LDHB, CLEC1B, ADSS2, LRRC8D, BOD1L1, ERP29, MSRA, TKT, YIF1B, HNRNPA3, MFGE8, SQOR, P4HA1, SNRPN, SRC, TCP1, PSMA2, RAP1A, INPP5B, PPP6R3, BNIP2, RPS2, PSMC4, PPT1, LYPLAL1, KIAA0513, HLA-DRA, ALPK3, ANXA5, TOLLIP, PSMD12, STK3, CCT4, DMTN, DERA, HAGH, HLA-G, ACTA2, PPP1CC, KRT5, NUDT21, RO60, CTSD, UQCRC2, LMAN1, SORL1, AHSG, PRNP, DOCK8, UGGT1, COTL1, PPA2, PPCS, LAP3, FCAR, CRYZ, RAB27B, MPI, ETF1, EPS15, GAA, TRIM25, P3H1, FUT8, NCF2, LAMB1, PKLR, AP2M1, DNAJC9, PRKAR2B, TAOK1, F2RL3, YWHAZ, CTSG, SLC25A13, HSD17B11, COPS2, ARHGAP18, CFH, AP1S2, AKR1A1, SPARC, PCCA, SNX9, ZW10, NDUFA10, NUCB1, EIF3E, DKC1, MMP9, ALG11, ESD, RNASE2, UBR4, LPCAT2, PITPNA, FARSB, C6, IARS2, OLA1, RAB11FIP3, SKP1, PRKAR2A, CD46, PLS3, NDUFS3, AHCYL1, METTL26, LACTB, CD93, DBT, MLYCD, EIF6, CTSC, MACROH2A1, ZYX, GNA13, SKAP2, TBC1D24, COASY, GMPR, FERMT3, HPCAL1, HNRNPA1, BLMH, EEF1D, SLC35B2, PCOLCE, YOD1, CPT2, SLC27A3, CYBB, RPN2, ABHD10, TFRC, PEAR1, SPTA1, NOMO1, SMAP1, PYGB, HSP90B1, AP2A1, DGLUCY, CYB5B, PIK3R1, TGFB1I1, GMPPB, LTBP1, DDI2, YWHAB, LPA, HABP2, RPS3A, SCARF1, RAB11B, C4BPB, OTUB1, SKIC8, SAMHD1, KRT6B, STK4, INPP4B, PSMA1, RPL4, ANXA6, ERO1A, KCNAB2, HPRT1, GLA, TRIM58, ATG4A, TGM2, VPS29, GSTP1, C1QC, ARHGAP45, RHAG, ITGAM, SLC25A12, GAPDHS, C8A, PF4, AHCY, PPP6R1, IFITM3, LRPPRC, GDI1, DNAH9, CBX3, BSG, PRKACA, DIABLO, RAP2B, TIMP3, SEC61A1, TSPAN15, GSS, PRKDC, PGP, FHL1, BLVRA, MTCH1, ANKRD13A, FGG, CYB5R1, MINK1, MYL6, BPNT1, NPEPPS, PPP3CA, H1-3, SLC25A1, MCU, LRRC47, ACSL1, TMSB4X, SUMO2, MVP, UNC45A, CEACAM6, GNAQ, ATP6V1D, HTRA2, BAG6, KRAS, HSPB1, TREML1, L3HYPDH, MVD, STK10, EHD3, TMT1A, CD177, GET3, TYMP, LRRC59, CYC1, GBE1, GHDC, SLC35F6, CSNK2B, TGFB1, PTX3, ACAT1, FAM174A, RALY, USP24, CYP8B1, EPS15L1, PSMD11, NADSYN1, FCGR3A, UBQLN1, CD109, S100A11, PRDX3, RCC2, DPM1, ASAH1, SLC16A6, SLC16A3, GGH, DNAJB1, FN3KRP, RAB1B, SMC3, METAP1, HK1, DCTN4, RAB8A, APOH, HFE, ANXA7, UCHL5, AZGP1, SMIM3, FCGR2A, HNRNPK, VPS18, DUSP3, LAMA4, GP9, GALK2, ICAM4, LARS1, ERBIN, MPO, ENPP4, ITPR2, AP1G2, VPS13C, ZZEF1, SPCS3, PLCG2, LMNB2, OPA1, PON1, CAPN1, FLOT1, ST3GAL6, SMR3B, PNP, GOLT1B, CSNK1G1, SPP2, GSTM2, RRM1, ALAD, ALB, VNN1, SUCLG1, APRT, AIMP1, MYO1C, KALRN, COPS3, RABGAP1, EIF3J, XK, PLCB3, PZP, VPS26B, HMGCL, LONP1, F13B, TPM2, LHFPL2, PPP1CB, TTLL12, DNAJC3, STRN, CCT8, MT-ND5, EPHX1, TUBA1C, RABL6, CCT6A, SPCS2, HDLBP, GNPDA1, CAP1, GLUD1, MEMO1, PSMB3, PDXK, DCTN2, FKBP5, IFIT5, KARS1, DNAI1, SLC2A1, SH3GLB1, CCT3, AP3D1, PML, PTBP1, EIF3B, DDX1, SLC4A1, PGLYRP2, EPHX2, LOXHD1, AKAP9, MEAK7, SET, NUDC, A1BG, RAB3GAP2, PREB, TM9SF2, CAVIN1, KHDRBS1, SIGLEC5, PICALM, NUCB2, ACSL3, ETHE1, NAP1L1, RAP1GDS1, BCL2L1, AEBP1, TPP1, STX11, GPS1, MAP2K1, ACAA1, TSPAN33, SDF2L1, PITRM1, UBA7, TMED8, VASP, SLC43A3, GC, HLA-DRB5, SERPINB12, GNAI2, C1QB, STT3A, CPPED1, ACOX1, PPP6C, SRSF1, RAB6D, EZR, SORT1, LAMP1, GRHPR, PDLIM5, PRKCSH, HGS, FLNB, ETFDH, ATP6AP1, AOC3, JUP, ABCB10, GDI2, HSD17B10, HSD17B12, CHMP4B, MYO18A, CFL1, PRUNE1, TRPC6, DDX39A, GORASP2, RAB7A, NQO2, SLC25A24, MAPRE1, ADIPOQ, ATP2A3, ARHGDIB, F11R, DDB1, CORO1C, TSN, CARS1, ARHGAP25, PSMD9, HNRNPH1, CD163, AMBP, GSR, COL14A1, HBG1, CTPS1, LGALS3BP, ANXA4, MGAM, PKHD1L1, ARF4, KIF13B, NIF3L1, CMBL, ORM2, PAFAH1B3, SCARB2, UQCRC1, ATP13A1, TLN1, CPB2, YARS1, PACSIN2, GPD2, KCNN4, GMIP, ARPC3, SERPING1, PCNA, LUM, RBP4, CAMK1, LACTB2, PRKCD, FCGRT, SIAE, HNRNPUL1, COL18A1, ALDH2, RIPK1, CAPNS1, ARAP1, SHROOM3, ANPEP, ACTL6A, TGOLN2, GMDS, CD9, VPS35, PAFAH1B2, IGFALS, MTAP, LANCL1, NID1, MATR3, SACM1L, GP1BA, ATP2C1, CMIP, CLTC, CUL4B, PGLS, KPNA4, SLC6A6, CASP3, TAB1, CPT1A, CXCR1, PDXP, EML2, SEC62, SYNCRIP, ITGA5, ATP1A1, TUFM, DOCK2, ALDH16A1, MAPKAPK2, GGT1, MYL12A, EIPR1, ATIC, PDCD6IP, HLA-A, COL6A3, RPL7A, PSMG1, PGM2, ACP2, FCGR1A, ARIH2, CD58, ITGAX, CALCOCO1, CAT, GLG1, PDLIM1, HLA-B, BKGD, SLC6A4, HUWE1, FBLN1, HP1BP3, GALNT2, STK38, TBC1D32, ACSL5, PSMB7, PEF1, F5, CNRIP1, PTDSS1, PLEKHO2, ENDOD1, S100A4, NCKIPSD, STAT3, VARS1, EEF1A1, TMED7, MT-CO2, C8B, AGK, HMGB2, ANP32B, ARHGAP9, ATP5MF, WDR11, MGST3, TSLIG3A, EFTUD2, RGS18, DPP7, RBBP4, ANKFY1, THOP1, MYH10, PDE12, GNAI1, ALDH1A1, TMEM198, PABPC1, TMPO, OAS2, MRI1, KATNAL2, OPTN, EPX, RHCE, SUGT1, CPOX, SLC35E1, ZNF587B, NIPSNAP3A, GAPDH, AP1B1, PRG2, PSMC2, MOB1B, CARS2, HSPH1, HSPG2, DNM3, EFR3A, LY6G6F, MX1, SORD, ADD2, SOD2, RSU1, RPS5, ERMAP, GSTK1, DEFA1, HADHB, NDUFV2, NECAP2, STAB1, TJP2, PLD3, DES, SH3BGRL, ADPRH, BAX, HSP90AB1, MAPKAPK3, MGST2, TWF2, LANCL2, SLC2A3, DNAJA4, PSMG2, IKBIP, NPEPL1, RAB21, CARM1, SLC25A6, MNDA, ARF1, LILRA3, ASAP1, SIRT5, SDHA, CCNY, PTGIS, ATP1B3, RRAS, TOR1A, H2BC11, ANP32A, LAMP2, PEBP1, COX4I1, H1-4, CAD, CA3, CKAP5, MICAL1, TOMM70, F9, ATP5PB, PGM2L1, KRT2, LY6G6F-LY6G6D, ACTN1, EIF3D, YIPF6, CTSW, NACA, KIF24, ACTN2, LASP1, SIRPA, DIAPH1, IGLL5, ATP11B, PARK7, MTM1, CEACAM1, FH, GP6, CTBS, AHNAK, HCLS1, ENOPH1, SNX4, H1-2, RDH11, RAB5A, MAPK14, PSMD1, ACOT9, ALPL, MYH14, HSDL1, EIF4E, ABCC4, RHOG, MARCKS, TRAM1, GANAB, SFXN3, GUCY1A1, TUBA8, POTEI, HMOX2, PCBP3, CLU, PLXNA4, ATP6V1B2, HACD3, KCNK6, PSMD7, ACSL4, SCRN1, DCTN3, ECH1, CYCS, PLA2G4A, DSG1, CTTN, SERPINA5, USP47, DPYSL2, CASP1, FLNA, F2, FERMT2, MBOAT7, RUVBL1, S100P, TTR, CD5L, PCCB, ILK, DSP, ADSL, MTCH2, ARL6IP5, RTRAF, PNKD, EIF2S3, AK2, RAB35, PRPS2, CRELD1, WDR44, ACTR1A, VSIR, ISG15, CIAO1, DAB2, UBE2K, CUL1, GSTT1, LRBA, ASL, ABCB6, IDE, SRI, ANXA2, CHIT1, PRDX5, NCKAP1L, LILRA6, GGCT, TSPAN32, PYGL, S100A6, TNPO3, ASMTL, SRPRB, RAP1B, RIC8A, GNA14, TMEM33, CARD6, ITIH4, LYZ, TC2N, ARRB1, AK1, GIMAP1, ITGA2B, REXO2, ACSF3, KHSRP, RAB6A, SLC25A5, SCCPDH, KLKB1, THBS1, EFNB1, ZC3HAV1, LGMN, DDAH2, CALHM5, UMPS, MINDY3, GATM, HBB, APP, CFHR2, MPST, JAM3, CROCC, DSTN, PRSS57, CASQ1, CHP1, NMT1, SLC14A1, PLAUR, SEC23IP, CD82, CAND1, CPNE3, IARS1, ACAP1, SELP, SIGMAR1, KRT13, COPS8, TMEM109, MPP1, FLOT2, UBE2J1, OLFM4, MAN2A2, LDHA, RAC2, TMED9, GCLC, DYNC1LI1, NIPSNAP1, MAP1A, RAB37, FAF1, TUBB3, CALM1, ATP6V1A, NAGA, GPX4, BPNT2, CD55, FMNL1, APMAP, SSR4, GPX1, WBP2, RPL13, CSK, RTN2, KIF2A, MYLK, NAGK, SIDT1, CUL4A, WARS1, PGAM1, DBNL, MAPK15, MINDY2, CAB39, CBR3, RP2, ELANE, AMPD3, PGD, C3, CNDP2, MFSD2B, DDX6, TOMM40, COL6A1, DECR1, GALE, UFC1, H3C1, GYPC, RRAGC, ENOSF1, DARS2, FBLN2, CA2, EIF5A, TSPAN9, C5, RCC1, EEF2, ACY1, SERPINA4, ATAD3A, GFUS, MBOAT2, LEPROT, HLA-E, GLS, LSP1, PIP4K2A, BST1, PEPD, C7, AP3B1, SUCLA2, DCAF7, RPSA, HK2, PLG, ESYT2, DYNC1I2, CPNE1, CLDN5, PSMB2, USO1, RAB10, API5, PTPRB, TUBB4B, CCDC47, CYBA, RAD23A, TMEM43, HNRNPUL2, SCPEP1, COPE, CCT2, QPCT, SSR1, GSTM1, APOL1, D2HGDH, TMED3, WASF2, NAE1, ATG7, MTHFD1, MBLAC2, VWA5A, FNTB, GIPC3, AGT, PLXDC2, ALOX15, DNAJC5, PGK1, TMED2, CAPZB, SULT1A1, GOT2, AFM, S100A9, STAT1, COPB1, PDIA6, PPBP, CTSS, CZIB, RAB32, VPS45, ALDH3A2, ATP5F1A, SLC25A15, CAST, F13A1, BPGM, PDE3A, CYFIP2, PSMB1, UNC13D, STIP1, ACAP2, NDRG1, DOCK7, CA4, EVI2B, EMC1, SERPINA1, HYOU1, ASPH, SELENBP1, NDUFB10, CD300A, SLC37A1, DHCR7, PCSK6, VPS39, YWHAQ, SCN2A, HBM, STIM1, RALB, PTPRC, KLC1, TF, GSTM3, RAB14, COPG2, MFN2, NAXE, ITPR1, PGRMC1, AZU1, PLTP, NNT, PSMA4, ADA, CYP20A1, CD59, HSPA1L, TOR1AIP1, COLGALT1, TOMM40L, SYP, AHSA1, AIFM1, STRN3, CD74, NUDCD1, SEC23A, CTSB, MAPK3, NHERF1, TXNL1, PREP, SPCS1, MMP25, CREG1, ATP8A1, NEXN, HSPA8, UBA5, CTBP1, AKR1D1, TBCEL, PIK3CB, TMEM63A, DLST, PKN1, GYPA, PITPNB, LBR, PURA, FAM234A, FHL3, NLRX1, ERAP1, TPSAB1, ACO2, NCEH1, RECQL, PSME1, PIP4P2, OPLAH, ACADSB, PSAT1, RPL10A, DAZAP1, MAPK1, PPP2R5A, EIF3I, CD274, PGLYRP1, HSPA5, PFKP, MESD, HEBP1, BGN, TMED10, PRPSAP2, RGS6, ELMOD2, PITHD1, BROX, UBE2M, PFDN2, LTA4H, PGRMC2, NDUFB9, PSMA6, HBG2, CFP, IPO5, CACYBP, MYH11, CKAP4, EGF, FNTA, GP1BB, UBA3, UBASH3B, MICU1, ACP1, SLC9A1, CD36, GGA2, PLXNB3, DCUN1D1, CUL5, SMS, APOD, DPP3, ADCY6, H6PD, APOA4, NSFL1C, PPME1, THG1L, CYBRD1, EHD1, PCBP2, ABCE1, IDH3A, H2AC11, GCLM, CLIP2, SRSF2, PAIP1, RTCB, SPTAN1, DOK1, SUMF1, UBE2V1, AR, ARL6IP1, CKB, CNN2, DNAJA2, ATL3, SYK, HPSE, ROCK2, PDIA3, RDX, CALD1, PPM1B, SFN, TXN, KTN1, ELMO1, AMPD2, CYB561D2, DSC1, TRIP10, IFI16, PRPF8, PNMA3, LUC7L2, TPM1, CLEC3B, AIDA, PITPNC1, KIF5B, PLPBP, ST13, MYL9, CYP4F3, VAV1, CEP83, VPS4B, LCP1, EIF2B1, TMX1, GPI, VAT1, NPTN, LRRFIP1, GUK1, PSMB8, ARPC5, C1QA, ECHS1, PTPN6, H1-10, SNCA, C9, SERPINB9, WDR26, SNX1, SCAMP3, FPR2, HNRNPL, PYCR3, RPS4X, IDH2, EXOC5, EIF3H, LHPP, TUBB1, ACTB, EIF4G1, CDS2, ANKRD44, DPP9, TAP1, BCAP31, CTSA, PSMA7, PXDN, SF3B3, TBC1D13, TBXA2R, ME1, TALDO1, USP5, HSP90AA1, SAA1, TMEM205, PSMD13, PFKL, IAH1, CSRP1, PYCARD, RUFY1, SPECC1, TBCD, PADI4, OXSR1, ENO1, EEF1G, RNPEP, TMOD1, LTF, TSPAN18, COPS7A, GIMAP4, MT-ND1, AGL, SHMT1, STAT5B, RASGRP2, VPS16, PA2G4, ELAVL1, MAP2K2, ILF2, CELSR2, GSTO1, CDC50A, GSN, OSBPL8, CLN6, ARPC1B, PRKAG1, PSMB6, PLEK, LCN2, PPM1A, DCXR, ADPRS, CHMP1A, SUN2, ACTBL2, ADAM8, HDGF, NARS1, COL12A1, HEXB, RANGAP1, HNRNPU, ASAP2, CDC42, NOP58, CFHR3, APBB1IP, SOD1, EFHD2, ICAM2, STXBP5, GNAZ, UBE2N, CXCR2, XRCC6, RER1, SPTB, CTPS2, ALDH4A1, JCHAIN, COPG1, GRK6, YWHAE, APOA1, PLCB2, LGALS9, GATD3, HM13, EIF2S2, CRISP3, GNS, ACKR1, TM9SF4, ECM1, MX2, CYBC1, TUBB8, RAB5C, P4HB, UQCRFS1, PSMB10, ERAP2, CLNS1A, ARHGEF2, FLNC, TNPO1, A2M, PSMA3, SH3GL1, TARDBP, IFI30, DEF6, NCK2, TM6SF1, RAB3GAP1, ITGAL, LGALSL, ICAM3, COPS5, TUBB, QDPR, RAP1GAP2, SIRT4, LRG1, DNPH1, ZMPSTE24, APCS, PROS1, CRP, CDIPT, CD99, ESYT1, CUL3, DDX3X, CST7, TRAP1, F12, APOOL, SFXN1, MAN2C1, SERPINF1, IFI35, PTGES3, CES1, CDC42BPB, CAPZA2, C4A, PRMT1, BTN3A1, AQP9, GCA, MCCC1, ACAA2, PSMD14, DOLPP1, MLEC, MAP2K3, GOT1, HLA-DRB3, NHLRC2, TUBA1B, CLIC1, GMPPA, FN3K, CMTM5, PTGS1, ANK1, LNPEP, RRBP1, MAN2B1, VILL, PGM1, CALR, HYI, RTN3, TPM4, GMPR2, ATP2B1, NEK9, NCSTN, UTRN, TLN2, VTA1, CD226, PRKCA, AP1M1, MYO5A, ADK, NPM1, SLC25A3, GSPT1, CLIC4, SCAMP2, TOR4A, HSD17B4, IQGAP2, LRP1, NCF4, MOGS, UGDH, EEF1B2, BZW1, NME1, RNF123, CMPK1, MASP1, RAB3D, YWHAG, CDC37, AGTRAP, TMOD3, UCHL3, HNRNPA2B1, PADI2, TM9SF3, ACADM, PFAS, VPS26A, PRTFDC1, FCN2, ARSA, PCLO, ADAM10, SERPIND1, UGP2, U2AF1, CASP6, GRK2, NDUFV1, VCAN, SH3GLB2, INPPL1, PRDX1, NCLN, PLIN2, PRKACB, CPNE2, SAR1A, UXS1, RPS3, NPC2, MSN, CYTH2, ANGPT1, TP53I3, FBLN5, HNRNPF, APEX1, PRELP, BZW2, SYNE2, FYB1, STAT5A, ATP6V1C1, AGO2, NECTIN2, TNS3, SEC31A, CHRNG, ACAD9, G6PD, F10, NME2, APPL2, IMPDH2, UROD, HAPLN1, RAB3C, NDUFA9, PRDX6, UTS2, TMEM165, CFD, INF2, IMMT, WDFY1, PCBP1, SRP68, SAMM50, KPNA3, RNASE3, ALDH3B1, APOF, CRKL, EPRS1, TFG, NIPSNAP3B, ARL8B, GYS1, CA1, CORO1A, PROCR, ATL1, YWHAH, PSMC1, GPR108, CA13, LAMC1, FCER1G, XPNPEP1, WAS, LMNB1, BICD2, RAB6B, CFI, TAPBP, EML4, FKBP15, APPL1, ATP6V0A1, NAPA, MT-CO3, CD47, C16orf46, RAB18, AIP, ARMCX3, C4BPA, PSMB5, TUBA1A, FDPS, NBEAL2, CMTM6, ALOX5, PCK2, VCP, SNX15, IL16, DNPEP, CRYZL1, TSPAN14, TTYH3, MCCC2, ABCC1, SERPINE2, HSPA9, IST1, CYFIP1, RACK1, FSCN1, PRPS1, VDAC2, HDAC6, CYRIB, MINDY1, PSMD4, HK3, PRPF19, HBA1, CCT7, PAK2, SFPQ, GALT, SERPINB1, TPR, ACTC1, ATP5F1C, ACOT7, GALM, POFUT1, TSNAX, ABHD16A, SVIL, IFT80, SLMAP, LETM1, POTEJ, PRKACG, PRKG1, RAN, FKBP3, NDUFB5, LYN, RILP, CLCN3, PDCD10, GLIPR2, DOK2, FGB, EFEMP1, CS, C4B, UBE2L3, RALA, REST, DLAT, SERPINA7, SCYL2, CERS2, DAAM1, SCAMP4, DNAJB11, ADGRG3, COPS6, PSMF1, ABI1, NDUFS2, BCAS3, PPP2CA, ORM1, MTMR12, FBXO7, SLC25A10, TBCB, HCFC1, PPP1R12A, HMOX1, BABAM2, LIPA, CAVIN2, ATP6V0D1, HVCN1, YKT6, VWA3B, SERPINB8, DYSF, RASA3, EBF2, VCL, ATAD3B, VNN2, POTEF, HSPA4, XRCC5, BUB3, ITGB2, HRG, DPYD, ATP6V1H, FKBP4, ATG3, RAB3A, UPF1, TPP2, GLYR1, CBR1, SLC25A11, PCYOX1L, HP, PSMB9, PLIN3, SWAP70, RTCA, GSK3B, EPB42, ILF3, NFKB1, ITGA6, DCPS, NMI, MST1, NEDD8, DBN1, PAFAH1B1, BIN2, RNH1, SPTBN2, ARPC4, C2CD5, SLC3A2, HECTD3, TIPRL, FKBP8, UBA1, UBE2O, TSG101, RAB5B, CORO1B, SHOC2, MDH2, FYN, ACLY, SLC9A9, AGPS, TST, NAPG, TMEM9, SPTBN1, ECI1, HLA-C, USP9X, PSMC3, CPVL, GRPEL1, ANK3, PSMD2, EPB41, SLC25A20, EIF4A2, ALDH6A1, CXCR4, HADH, RAB27A, AKR7A2, VPS13A, FCGR3B, OSBP, TTC38, PRDX2, PDLIM7, SLC44A2, DHRS11, PSTPIP2, RASA1, TPD52L2, STXBP2, PTPN12, RPLP0, ERLIN2, ACTR3, TMEM40, ARHGEF1, PPM1F, PLEC, DNASE1L1, PDIA4, TANGO2, LYPLA1, PSMC6, FBL, PIEZO1, NAXD, USP15, TMEM245, VKORC1L1, PRTN3, IDH3G, ATP6V1E1, IVD, CUL2, EMC2, SLC29A1, AP3M1, HSPA1A, COMT, EIF3L, NT5C, NES, GLUL, FAM120A, DHRS4, KPNB1, MAP4K2, NAMPT, NUP210, INPP5D, ITGAV, SND1, RPN1, HNRNPD, STX12, MYADM, DTYMK, MYCT1, PMPCA, DDX17, RPIA, USP14, CTDSP1, CRAT, DCD, AP2B1, SCRN2, PRMT5, PSMC5, TMX4, SDCBP, SEC14L4, LSS, M6PR, P2RX1, PLEKHF2, CCS, PRPSAP1, FER, PSMD3, DOCK10, HEXA, ATP2B4, ISYNA1, ADH5, TG, APOBR, IDH1, POTEE, RAB8B, OSTF1, ENG, STT3B, PRKAR1A, ITIH1, SLC18A2, APAF1, IPO9, CHORDC1, DNAJC13, PDCD6, PAICS, MPIG6B, ANXA1, STX7, TMED4, RPA1, MAT2B, CLTCL1, ACTA1, ATP5PD, CHCHD3, ABRAXAS2, ERGIC1, SNAP23, ETFA, NAPRT, PGAM5, ALOX12, RABGGTA, H1-0, ATP5PO, ACTN4, SURF4, SPAG9, BCAP29, VAMP7, STK24, CTSL, GTPBP2, ARHGAP4, ENO2, ACHE, NSDHL, GLOD4, TBXAS1, ARRB2, CDK3, CR1, EIF2S1, NT5C3A, TGFBI, TXNRD2, EIF3M, EHD2, TECR, GNAS, LPCAT3, PDHA1, MFSD1, GUSB, SLC44A1, ACTR2, ME2, DDOST, FETUB, YBX1, SEC13, MT-CO1, VIL1, PDE5A, PPP5C, RAC1, MPDU1, PPIF, NONO, DYNC1H1, ZC3HAV1L, FAH, SLK, CSNK2A2, PTPN11
Column: Table_1.xlsx-Suppl_Table_S1-GENE
Caption: analyzed. The complete list of all proteins detected in each sample is provided in **Supplementary Table 1**  Complete list of proteins and mass-spectrometry data for each sample  Click here for additional data file

Paper: PMC7678741
